Gene lists read by software from the paper's tables and supplementary files (Rummagene). Names were converted to human gene symbols, whatever the organism studied; row order is not kept.

Genes (811): AADACL2 AATF ABCA1 ABCA13 ABCA8 ABCC3 ABCC9 ABCG1 ABCG2 ABHD12B ABHD17C ABI3BP ACD ACOT9 ACP6 ACSL4 ACSM4 ACSS3 ACY3 ADA2 ADAM10 ADAM17 ADAMTS15 ADAMTS16 ADAP1 ADIPOQ ADPGK ADRA1A AGXT2 AHCY AHI1 AIFM1 AKAP12 ALS2CL AMTN ANAPC5 ANGPTL5 ANKRD17 ANKRD28 ANO10 AOX1 APAF1 APC APC2 APOL3 ARHGAP45 ARHGEF18 ARHGEF40 ARID1A ARID1B ARID2 ARMH3 ASCC3 ASCL4 ASPM ASTN2 ASXL1 ATAD3A ATG4B ATG9A ATP10B ATP10D ATP2A2 ATP2B2 ATP2B3 ATP2B4 ATP4A ATP6V0A2 ATP8B3 ATP9A ATR AUP1 AXDND1 BACH1 BAIAP2L1 BCAR1 BCLAF1 BCORL1 BHLHE22 BIRC6 BRAT1 BRCA2 BZW1 C18orf63 C3 C9orf43 CA1 CABP2 CACNA1B CACNA1E CACNA1S CALML6 CALN1 CALR3 CAMTA1 CAND2 CAPN13 CARD9 CARMIL2 CASKIN1 CASP14 CASP7 CASP8AP2 CBLB CBLL1 CBLL2 CCDC141 CCDC178 CCDC40 CCDC71 CCDC80 CCDC88A CCNB3 CCNJ CCPG1 CD19 CD24 CD300LB CD4 CDC14A CDCP1 CDH1 CDH20 CDH6 CDH9 CDKAL1 CDKL5 CDKN1C CDT1 CELSR1 CEP120 CEP152 CEP290 CEP295 CERT1 CFAP141 CFAP46 CFAP96 CHD3 CHD8 CHORDC1 CHRM1 CIC CLK4 CLMN CNGA1 CNGA3 CNOT1 COA8 COG7 COL12A1 COL18A1 COL22A1 COL24A1 COL2A1 COL4A3 COL4A4 COL4A6 COL5A3 COL6A6 COL7A1 COLEC12 COPB1 CORO2B CORO7-PAM16 CPEB4 CPOX CPSF1 CRACR2B CREB5 CREBBP CRK CSN2 CSNK1E CTNNA2 CTR9 CTSE CTU1 CUL4B CUL7 CX3CR1 CYP17A1 CYP2C19 CYP4A11 DCAF12 DCAF12L1 DCAF5 DCC DCDC2B DCHS1 DCTN2 DDR2 DDX39B DDX6 DENND4C DES DGAT2 DGCR6 DISP2 DLG4 DNAH14 DNAH2 DNAH3 DNAH5 DNAH8 DNAJC22 DNMT3A DOCK11 DPEP3 DRP2 DSG2 DSP DSPP DTNA DTX2 DUOX1 DUSP1 DUSP14 DUSP19 DZANK1 ECM1 ECRG4 EDC4 EFCAB3 EFCAB6 EFEMP1 EHD3 EIF2AK1 EIF3A EIF3K ELL3 ELP1 EMILIN3 EMP3 EN1 ENKD1 EOMES EPHA5 EPHA6 ERICH6 ERLIN2 ETAA1 EVA1A EVPL EXOC5 EXPH5 EXT2 F13A1 F2RL1 F2RL3 FAM217A FAM3B FAT1 FAT3 FBN1 FBXO39 FBXW10 FBXW11 FBXW7 FCHSD1 FERMT1 FGD5 FGD6 FGFBP2 FGFR1 FGFR2 FLG FMN1 FMN2 FMO1 FOXP2 FRMD8 FRY FTMT FUBP1 FUT1 FZD10 GABRR1 GADL1 GAREM2 GATA1 GATA2 GGT5 GLIPR1 GLYATL1 GNAS GOLGA1 GOLGA6L2 GP2 GP6 GPAM GPN3 GPR101 GPR179 GPR50 GPRC5B GPRC6A GPRIN3 GRB7 GRIA1 GRIN2B GTF2H1 GULP1 H6PD HAUS7 HAVCR2 HCRT HEG1 HEY1 HIF3A HIPK4 HLTF HMCN1 HNF4G HOXB5 HOXC13 HPD HPSE2 HR HSD17B14 HSD17B4 HSPG2 HTR1B HYKK IAPP ICOSLG IDH1 IFNLR1 IFT57 IFT88 IGSF10 IGSF22 IGSF3 IL20RA IL20RB IL36R IL4R INAFM1 INO80D INPP4B INSYN2B INVS IQSEC1 IQSEC3 IRAK4 IRF6 IRF9 ISL2 ITGA3 ITGA9 ITGAM ITGB3 ITPR2 IZUMO2 JAG2 JAK2 JHY JMJD7-PLA2G4B KANK1 KARS1 KAT6B KAT8 KCNAB2 KCND3 KCNH1 KCNH5 KCNIP1 KCNMB1 KCNT2 KCNV1 KCTD18 KDM6A KIAA1614 KIAA1671 KIF14 KIF18A KIF1C KIF3C KIF5A KLHL13 KLHL41 KMT2C KRTAP4-7 KSR2 L3MBTL4 LAMB4 LAMC3 LATS1 LCE4A LEKR1 LHFPL2 LIX1 LOXHD1 LRBA LRFN2 LRP1B LRP2 LRP4 LRRC18 LRRC37B LRRC4B LRRC69 LRRTM2 LSAMP LSM10 LTF LURAP1L LUZP4 LYST MAGEL2 MAGI3 MAML2 MAP2 MAP2K2 MAPK8IP2 MBD6 MECOM MED12L MED23 MED6 MEF2A MERTK METTL25 MFHAS1 MGAT5 MGST2 MICAL3 MICU2 MIDEAS MLC1 MOGAT3 MORN4 MPP1 MRGPRG MRPL14 MRPS2 MTUS1 MUC16 MUC17 MUL1 MXRA5 MYCN MYH7B MYO10 MYO15A MYO15B N4BP2 NAA25 NAGA NAIP NALF2 NBEAL2 NCDN NCKAP1 NCOA1 NDRG4 NEB NELFCD NFE2L2 NFIA NHSL3 NIN NINJ2 NIPBL NLRC4 NLRC5 NLRP14 NLRP5 NMS NOP14 NOSIP NOTCH1 NOTCH4 NPAS1 NPM3 NPR1 NPY1R NR2C2AP NRAS NRG2 NRIP1 NTN5 NTRK1 NWD1 OLFML1 OOSP2 OPLAH OR10A4 OR11L1 OR1K1 OR2AK2 OR2T27 OR4C46 OR51V1 OR52I2 OR52K2 OR52N4 OR5B21 OR5J2 OR9K2 OTOP3 OTX1 P2RX1 P4HA1 PABPC3 PABPN1L PALLD PANK2 PAPOLA PATJ PC PCDH15 PCDH17 PCDHA7 PCDHB5 PCDHGB1 PCDHGC3 PCLO PCNT PCSK1 PDS5B PEBP1 PECR PELP1 PER3 PFKFB2 PHAF1 PHF3 PHLDB1 PHYHIPL PIAS2 PID1 PIGY PIK3CA PIK3R1 PIK3R6 PITPNM2 PITX3 PIWIL1 PJA2 PKD1L1 PKD1L2 PKHD1 PLA2R1 PLD4 PLEKHD1 PLEKHG2 PLEKHG5 PLK2 PLK5 PNOC POGZ POMGNT1 POMP POPDC1 POT1 PPEF2 PPIB PPIL4 PPP1R27 PREPL PRKCH PRKCI PROM1 PRR27 PSG5 PSMA8 PSMD4 PTCHD1 PTEN PTPN18 PTPRB PTPRC PTPRO PTPRU PTRHD1 PXDN PXDNL PYGO2 QTGAL RAB11FIP5 RAB23 RAB40A RAB7A RAD51AP2 RASAL1 RASSF1 RASSF10 RBL2 RBM15 RBM20 RBM46 REPIN1 RFX4 RGL1 RGS12 RGS16 RGS22 RHBG RHD RHEX RHPN2 RNF216 RNPEPL1 ROR1 RP1 RPAP3 RPS6KB1 RPTOR RSF1 RTN3 RUNX3 RYR1 RYR2 SACS SAGE1 SAMD7 SAXO4 SBF1 SBNO1 SCN10A SCN3A SCN7A SCNN1B SCYL2 SEC61A1 SECISBP2L SEMA4D SEMG1 SESN2 SETD2 SF3A1 SH2D4B SH3RF2 SHROOM1 SIGLEC16 SIPA1L2 SIRPB1 SLAMF9 SLC11A2 SLC15A2 SLC19A3 SLC25A22 SLC26A3 SLC27A6 SLC2A6 SLC30A5 SLC35D2 SLC38A5 SLC43A3 SLC44A3 SLC45A2 SLC46A1 SLC4A5 SLC5A4 SLC6A3 SLC7A1 SLC9A2 SLC9A9 SLFN13 SLIT1 SLIT3 SMARCA4 SMARCB1 SMCHD1 SMTN SMYD2 SNAPC4 SOAT1 SORD SOWAHB SP100 SPAG17 SPATA16 SPATA21 SPC25 SPEN SPIB SRL ST3GAL1 ST8SIA4 STAB2 STAG2 STARD9 STK3 STK40 STOML1 STRA6 STRA8 SUCNR1 SULF2 SUMF1 SURF1 SVIL SYNE1 SYP TANC2 TAS2R16 TASL TBC1D25 TBC1D4 TBCK TBL1X TBX3 TCF12 TCF7L2 TCHHL1 TDRP TENM1 TEX13B TFEC THBS2 THBS4 THEMIS TIMM50 TIPE2 TJP3 TLX3 TMC6 TMEM120B TMEM125 TMEM132D TMEM14C TMEM255B TMEM37 TMEM45A TMPRSS15 TNFRSF10B TNFRSF8 TNFSF8 TNIP3 TNK2 TNN TNNT2 TNS3 TP53 TP53BP1 TPR TRAFD1 TRANK1 TRIB3 TRIM33 TRIM56 TRIM58 TRIOBP TRIP6 TRO TRPM1 TRPM3 TRPV2 TTC7A TTLL5 TTN TUBGCP3 U2AF2 UBA1 UBA6 UBE2A UBP1 UGP2 UGT2A1 UHRF2 UNC5D URB1 USH2A USP36 USP44 USP6NL UTF1 UTP23 VANGL1 VCPIP1 VIT VWCE WAC WBP2NL WDFY3 WDHD1 WDR44 WNK2 WRAP73 WWOX XPO6 XRCC1 YME1L1 ZAR1 ZBTB10 ZBTB33 ZBTB37 ZFTRAF1 ZMIZ1 ZNF134 ZNF268 ZNF280B ZNF35 ZNF425 ZNF469 ZNF490 ZNF512B ZNF513 ZNF518A ZNF536 ZNF609 ZNF614 ZNF648 ZNF687 ZNF735 ZNF785 ZNF800 ZNFX1 ZP3
Column: 40478_2017_422_MOESM1_ESM.xlsx-3_Mutations-Unnamed_2
Caption: Hospital. Details of the patient characteristics and clinical course are provided in Additional file **1**  Clinical characteristics of the patient cohort. Table S2. Sequence data summary. Table S3. List of the somatic mutations in this study. (XLSX 163 kb)

Paper: PMC5339990
